Source: Rummagene, which extracts columns of genes from supplementary tables. Genes are given as human symbols even where the study used another organism, and not in the table's order.

Genes (42): ADA2, AIRE, ARPC1B, ATM, BTK, CARD11, CD3D, CD40LG, CD70, CTLA4, CXCR4, DCLRE1C, DNAJC21, GATA2, ICOS, IKBKG, IKZF1, IL1RN, IL2RG, IL36RN, IL7R, JAK3, LRBA, MEFV, NFKB1, NFKB2, PGM3, PRKCD, RAB27A, RASGRP1, RELB, SOCS1, STAT1, STAT3, STK4, STXBP2, TLR7, TNFAIP3, TNFRSF13B, TNFRSF9, WAS, ZAP70
Column: main.nxml--Gene_defect_IEI
Caption: all, categories of IEI as defined by the International Union of Immunological Societies Committee (**Table I**)  SARS-CoV-2 infection in defined IEIJAK3RAGIL7RADCLRE1CIL2RGCD3DNot specifiedSTAT3 DNPGM3ARPC1BWASZAP70CD40LRASGRP1CARD11RELBSTK4DNMT3B/NBS1ICOSIKBKG (NEMO)ATMDi George syndromeCVID∗BTKAR agammaglobulinemiaPIK3R1/PIK3CD GOFNFKB1NFKB2IKZF1AIRE (APS1/APECED)CTLA4LRBASOCS1STAT3 GOFRAB27ACD70ALPSXLP (XIAP, SH2D1A)PRKCDRLTPR/CARMIL2CD137STXBP2Not specified/otherChronic granulomatous disease (CYBB; NCF2)GATA2DNAJC21TLR3/UNC93B/TRIF/IRF3/IRF7/IRF9/TBK1IFNAR1/2STAT1/TYK2TLR7MYD88/IRAK4IFNGR1/IFNGR2/IL12RB1STAT1 GOFCXCR4 GOFMEFVIL1RNAicardi-Goutières syndrome (RNASEH2B, SAMHD1)TNFAIP3NLRP1, NLRP3, NLRP12IL36RNADA2Hereditary angioedema (pathogenic SERPING variants), C3 deficiency, otherGood syndromeAutoantibodies to type I IFNs

Paper: PMC9746792
